Paper: PMC4686427
Gene lists read by software from the paper's tables and supplementary files (Rummagene). Names were converted to human gene symbols, whatever the organism studied; row order is not kept.

Column: elife-09545.nxml--Unnamed_0
Caption: than 3 in either crosslinked sample, and not detected in the corresponding control sample (**Table 1**)  Proteomics analyses of CTB crosslinked complexes.DOI: http://dx.doi.org/10.7554/eLife.09545.012Protein symbolITGB4SLC12A2CD44PLXNB2CEACAM5CTBLY75COPASPTB2ITGA6EGFRMUC13ITGB1DPP4CDCP1PLXNA1SPINT1PARP4ITGAVATP1B3PTGFRNSCARB1PGRMC1DSG2PVRCOPB1PDIA4ST14RP2CA12EPHA2MFI2CD47
Genes (32): ITGA6, SCARB1, CD47, LY75, EGFR, COPA, ITGB4, CEACAM5, SPINT1, PVR, ITGB1, PARP4, DSG2, CA12, SLC12A2, PLXNB2, CD44, ATP1B3, SPTBN1, EPHA2, ITGAV, MELTF, PDIA4, ST14, DPP4, PTGFRN, MUC13, PLXNA1, CDCP1, COPB1, RP2, PGRMC1
